Paper: PMC8916644 (part 4 of 4)
Source: Rummagene, which extracts columns of genes from supplementary tables. Genes are given as human symbols even where the study used another organism, and not in the table's order.

Column: pone.0265189.s005.xlsx-Grey-geneSymbol
Caption: of shared and contrast-specific genes. Complete results from differential expression analysis are given in **S1 File**  (XLSX)  Click here for additional data file
Genes (2490): A2M, A4GALT, AADAT, AAR2, AARSD1, AASDHPPT, AASS, ABCA3, ABCB4, ABCC8, ABCD1, ABCF3, ABCG5, ABCG8, ABHD12B, ABHD16A, ABI2, ABI3BP, ABLIM3, ABRAXAS1, ABRAXAS2, ABTB3, ACE, ACKR3, ACOT1, ACOT2, ACSL6, ACSM1, ACTR8, ADAMDEC1, ADAMTS12, ADAMTS19, ADAMTS5, ADAMTS7, ADAMTSL3, ADAMTSL4, ADAP2, ADAT1, ADCY1, ADCY7, ADGRA2, ADGRB3, ADGRF5, ADGRL3, ADH4, ADISSP, ADK, ADNP, ADNP2, AEBP1, AFAP1L1, AFAP1L2, AFF3, AFMID, AGAP3, AGBL5, AGK, AGO1, AGTPBP1, AHDC1, AIP, AK5, AK7, AKAP12, AKR1B15, AKT1S1, AKT3, ALDH1L1, ALDH3A1, ALDH5A1, ALG10B, ALG11, ALG12, ALG1L2, ALG6, ALG9, ALOX15B, ALOX5, ALPG, AMIGO1, AMIGO2, AMOTL1, AMPD1, AMPD3, AMPH, ANGEL1, ANK2, ANKHD1-EIF4EBP3, ANKRD13C, ANKRD13D, ANKRD29, ANKRD31, ANKRD39, ANKRD40, ANKRD45, ANKRD54, ANKS1B, ANO1, ANO2, ANTKMT, ANTXR1, ANXA13, AOX1, AP1M1, AP3B2, AP5S1, APBA2, APBB1, APEX2, APOLD1, APOO, AQP1, ARAF, ARAP3, ARFGAP1, ARFGEF2, ARHGAP10, ARHGAP20, ARHGAP28, ARHGAP31, ARHGAP32, ARHGEF10, ARHGEF17, ARHGEF18, ARHGEF25, ARHGEF33, ARHGEF38, ARHGEF5, ARID3A, ARIH1, ARL10, ARL11, ARL14, ARL16, ARL17A, ARL17B, ARL4D, ARL6, ARMC6, ARMCX6, ARMH1, ARMH4, ARNT2, ARPC4, ARPIN, ARRB2, ARRDC2, ARSD, ARSG, ARSK, ARSL, ARVCF, ARX, ASAH2, ASAH2B, ASAP1, ASIC1, ASIC2, ASMT, ASNS, ASTN2, ASXL2, ATF1, ATF2, ATF4, ATF7IP, ATG10, ATG12, ATL2, ATOH8, ATP10A, ATP11C, ATP13A1, ATP1A2, ATP2B4, ATP6V0A2, ATP6V0E2, ATP8B3, ATPSCKMT, ATXN1, ATXN1L, ATXN7L3B, AVEN, AXIN2, AXL, B3GALNT2, B3GLCT, B4GALT4, B4GALT7, B9D2, BACH2, BAG1, BAG4, BAIAP2, BAIAP2L1, BARX2, BBS10, BBS7, BCAS4, BCDIN3D, BCKDHA, BCKDK, BCL11B, BCL7C, BCO1, BCOR, BCORL1, BEND3, BEND5, BEST2, BICC1, BICD1, BICDL1, BIN2, BIVM, BLK, BLOC1S4, BLOC1S5, BLZF1, BMAL1, BMP4, BMP5, BMP6, BMP8A, BMPER, BMPR1A, BOC, BOD1, BOLA2-SMG1P6, BOLA2B, BRI3, BRSK1, BRWD3, BSN, BST1, BTBD19, BTBD6, BTC, BTF3L4, BTG2, BTLA, BTNL9, BUD13, C11orf65, C11orf71, C11orf96, C12orf76, C15orf61, C15orf62, C16orf46, C17orf58, C17orf67, C17orf75, C18orf21, C19orf33, C19orf38, C1RL, C1S, C1orf116, C1orf162, C1orf226, C1orf50, C1orf54, C1orf74, C22orf39, C2CD2, C2orf15, C2orf72, C2orf76, C3orf38, C5orf24, C8orf33, C8orf58, C9orf40, C9orf43, C9orf72, CAAP1, CACHD1, CACNA1G, CACNA2D1, CACNA2D2, CACNA2D3, CALD1, CALHM2, CAMK1, CAMK4, CAMKMT, CAND2, CAP2, CAPNS2, CARD9, CARMIL3, CARNMT1, CASC3, CASKIN2, CASP9, CASR, CASTOR2, CAV1, CAV2, CBL, CBLL1, CBLN3, CBX8, CCDC102B, CCDC110, CCDC125, CCDC134, CCDC137, CCDC141, CCDC144A, CCDC163, CCDC32, CCDC40, CCDC77, CCDC80, CCDC88A, CCDC88C, CCDC91, CCL19, CCL4L2, CCM2, CCNB1IP1, CCND2, CCNK, CCPG1, CCT6B, CD14, CD163, CD163L1, CD200, CD226, CD34, CD36, CD72, CD84, CD8B, CD99, CDC16, CDC40, CDC42EP5, CDH6, CDK14, CDK16, CDK17, CDK5R1, CDK8, CDK9, CDKN1B, CDKN2A, CDKN2AIP, CDKN2D, CDPF1, CDX1, CDYL, CEACAM21, CEACAM3, CEACAM8, CECR2, CELF3, CEMIP2, CEP15, CEP57L1, CEP97, CERCAM, CERS4, CERS5, CERS6, CES1, CFAP210, CFAP53, CFAP54, CFAP91, CFAP92, CFH, CFP, CGNL1, CHCHD3, CHCHD6, CHD8, CHDH, CHIC2, CHL1, CHMP3, CHMP7, CHN1, CHORDC1, CHPF2, CHRD, CHRNA3, CHRNA7, CHRNB1, CHST11, CHST5, CHSY3, CHURC1, CIART, CIB2, CIC, CIDEB, CLBA1, CLCN5, CLCNKA, CLDN11, CLDN8, CLDND1, CLEC11A, CLEC18B, CLEC3B, CLEC4A, CLGN, CLIC2, CLIP1, CLMP, CLNK, CLSTN2, CLTCL1, CMC1, CMC2, CMIP, CMTM1, CNEP1R1, CNKSR2, CNOT2, CNTF, CNTNAP1, CNTNAP2, COG2, COG8, COIL, COL12A1, COL14A1, COL15A1, COL18A1, COL1A1, COL1A2, COL21A1, COL24A1, COL28A1, COL2A1, COL3A1, COL4A1, COL4A2, COL4A5, COL4A6, COL5A1, COL5A2, COL6A1, COL6A2, COL6A3, COL9A1, COLEC11, COMMD2, COMMD5, COPS5, COQ10A, COQ6, COQ7, CORO7, CP, CPA2, CPED1, CPO, CRB2, CRISPLD2, CRKL, CRLF3, CRTAM, CRYAB, CRYBG1, CRYBG3, CSGALNACT2, CSKMT, CSMD2, CSMD3, CSNK1G2, CSNK2A3, CSNK2B, CSPG4, CSTPP1, CTAGE15, CTAGE4, CTAGE6, CTDSPL, CTH, CTNNA3, CTNNBIP1, CTNND2, CTSF, CTSK, CTSV, CUL5, CWC22, CXCR3, CXorf38, CYB561D1, CYB5D1, CYBB, CYBC1, CYFIP2, CYREN, CYRIA, CYTH3, CZIB, DAAM2, DAB2, DALRD3, DBN1, DBNL, DCAF11, DCAF16, DCAF8, DCBLD1, DCC, DCHS1, DCHS2, DCN, DCP1A, DCP2, DCTN5, DCUN1D3, DDB2, DDHD1, DDR2, DDRGK1, DDX19B, DDX3Y, DDX5, DDX50, DDX52, DDX59, DEF8, DEGS2, DENND2D, DENND3, DENND4A, DENND5A, DENND6A, DEPTOR, DESI2, DEXI, DFFA, DGKE, DGKG, DGUOK, DHRS4, DHX36, DHX58, DIP2B, DIP2C, DISC1, DLG1, DLG5, DLL4, DMC1, DMRT2, DMTN, DNAAF10, DNAAF2, DNAAF5, DNAAF9, DNAH11, DNAH12, DNAH9, DNAI3, DNAJA3, DNAJB5, DNAJC16, DNAJC22, DNAL4, DOCK10, DOK2, DOK3, DOK7, DOP1B, DPEP1, DPM2, DPP7, DPP8, DPY19L2, DPYD, DPYSL2, DPYSL3, DRC10, DRC3, DRG2, DSG1, DTD2, DTNA, DTNB, DTWD2, DTX2, DUS2, DUS4L, DUSP11, DUSP19, DUSP2, DUSP22, DUSP23, DUSP5, DUSP8, DXO, DYM, DYNC2H1, DZIP1, E2F2, E2F3, ECD, ECHDC3, ECM1, ECPAS, ECSIT, EDA2R, EEF1AKMT3, EFCAB11, EFCC1, EFEMP2, EFHB, EFHC2, EFNB1, EGF, EHBP1L1, EHD2, EHMT2, EIF1AY, EIF1B, EIF2B1, EIF2S3B, EIF3C, EIF3CL, EIF4A1, EIPR1, ELAC1, ELAPOR2, ELF3, ELMO1, ELOVL4, ELP3, ELP4, ELP5, ELP6, EMC2, EMID1, EML1, EML4, ENG, ENO2, ENTPD4, ENTPD8, ENTREP1, EOLA2, EPC2, EPHA4, EPHA7, EPHB6, EPM2A, EPOR, EPPK1, EPS15, ERAP2, ERCC4, ERCC8, EREG, ERF, ERG, ERI2, ERICH5, ERN1, ESAM, ESR2, ESRRG, ESYT3, ETFRF1, ETS1, ETV1, ETV6, EVC, EVI2A, EVI5L, EXOC2, EXOSC10, EXOSC3, EXOSC6, EXTL2, F10, F13A1, F2RL2, F8, F8A1, FAH, FAM114A2, FAM117A, FAM120C, FAM131A, FAM13C, FAM149A, FAM151B, FAM161B, FAM171B, FAM219A, FAM222B, FAM228B, FAM234B, FAM3B, FAM43A, FAM50B, FAM53C, FAM86B1, FAM86B2, FANCF, FASTKD2, FASTKD5, FAT4, FAXDC2, FBLN1, FBLN2, FBLN5, FBLN7, FBN1, FBN2, FBXL15, FBXL18, FBXL2, FBXL7, FBXO11, FBXO21, FBXO28, FBXO30, FBXO32, FBXO34, FBXO41, FBXO9, FBXW9, FCAMR, FCMR, FCRL1, FCRL3, FDXACB1, FEM1A, FERMT2, FERRY3, FES, FGF9, FGFR1, FGFR1OP2, FHAD1, FHIP2A, FILIP1, FILIP1L, FITM2, FIZ1, FKBP14, FKBP5, FKBPL, FKRP, FKTN, FLAD1, FLNA, FLRT3, FLT4, FLYWCH2, FMN2, FMR1, FN3KRP, FNBP1L, FNDC3B, FNIP1, FNTB, FOSB, FOXA1, FOXC1, FOXD4L1, FOXD4L3, FOXF1, FOXF2, FOXJ2, FOXK1, FOXK2, FOXL1, FOXO1, FOXO3, FREM1, FRMD6, FRMD8, FRS2, FSTL3, FUT4, FUZ, FXN, FXR1, FXR2, FZD6, FZD7, G2E3, GABRB3, GABRR2, GAD1, GADD45G, GALNT4, GAR1, GARIN2, GAS2L1, GAS7, GASK1B, GATA3, GATD3, GBF1, GBGT1, GCOM1, GDAP1, GDF9, GDPD5, GEM, GEMIN7, GFPT2, GGACT, GGCX, GHDC, GID4, GIN1, GJC2, GLB1L, GLDC, GLI1, GLI2, GLIS2, GLMN, GLP2R, GLRA2, GLUD2, GMEB1, GMEB2, GMPR2, GNA12, GNAL, GNAO1, GNG7, GNL1, GNLY, GNMT, GNPDA2, GOLGA7B, GOLGA8B, GOLGA8H, GOLGA8K, GOLIM4, GOSR1, GP2, GPAM, GPAT2, GPAT4, GPBAR1, GPC6, GPD1, GPER1, GPHRB, GPKOW, GPR132, GPR137B, GPR137C, GPR143, GPR153, GPR155, GPR157, GPR161, GPR162, GPR171, GPR174, GPR18, GPR34, GPR82, GPRASP3, GPRIN1, GPRIN2, GPRIN3, GPX7, GRB10, GRB14, GRHPR, GRIA3, GRIA4, GRID1, GRIK5, GRIN2A, GRIN2D, GRK6, GSDMB, GSS, GSTA1, GSTM1, GSTM3, GTF2E1, GTF2F2, GTF2H1, GTF2I, GUCY1A2, GUF1, GXYLT1, GZMM, H4C12, H6PD, HABP4, HACL1, HARBI1, HCST, HDAC3, HDC, HDDC3, HDGFL2, HDGFL3, HDHD2, HDHD5, HDIP1, HDX, HEATR4, HEATR9, HECTD1, HECTD2, HECW2, HEG1, HES1, HES2, HFE, HHEX, HHIP, HIC1, HILPDA, HIRA, HIRIP3, HLCS, HLX, HMCN1, HMGN5, HMGXB3, HOMER2, HOMER3, HOXA1, HOXA11, HOXA13, HOXB2, HOXD1, HOXD10, HOXD11, HOXD9, HPDL, HPS3, HPS5, HRAS, HRCT1, HSCB, HSD17B14, HSD17B6, HSD17B8, HSDL1, HSF2, HSPA12A, HTRA2, HTRA4, HYCC1, IBA57, ICA1, ICA1L, ICOS, ID4, IDH3B, IDNK, IER5, IFFO1, IFFO2, IFRD1, IFT172, IFT27, IFT38, IFT43, IFT46, IFT54, IFT81, IFTAP, IGF1, IGF2BP3, IGFBP3, IGFBP5, IGFN1, IGSF10, IGSF5, IKBKE, IL12A, IL12RB2, IL15RA, IL17RC, IL18RAP, IL1R1, IL1RAPL1, IL20RA, IL20RB, IL33R, IL7R, IL9R, IMMP1L, ING1, INKA2, INMT, INO80C, INTS12, INTS2, INTS6, INTS9, IQSEC1, IRAG1, IRAK1BP1, IREB2, IRF2BP2, IRF5, IRF8, IRF9, IRGQ, ISYNA1, ITGA10, ITGA11, ITGA2B, ITGA5, ITGA8, ITGA9, ITGB7, ITGB8, ITIH5, ITPR3, ITPRIPL2, IVD, JAKMIP1, JAZF1, JDP2, JMJD4, JMJD6, JPH2, JRKL, JUN, KANK2, KAT5, KAT6A, KATNAL2, KATNBL1, KBTBD12, KBTBD3, KCNB2, KCND1, KCNH2, KCNJ11, KCNJ12, KCNMA1, KCNN2, KCNN3, KCNS3, KCTD1, KCTD2, KDF1, KDM2A, KDM2B, KDM3B, KDM5B, KDM5C, KDM5D, KDM6A, KDR, KHK, KIAA0040, KIAA0232, KIAA1217, KIAA1586, KIAA1614, KIF1C, KIF26B, KIF5C, KIFC3, KLB, KLF10, KLF11, KLF16, KLHDC10, KLHDC7A, KLHDC9, KLHL12, KLHL15, KLHL18, KLHL22, KLHL26, KLHL28, KLK1, KLRC1, KLRC2, KLRF1, KMT5A, KPNA1, KPNA7, KPTN, KRABD5, KRT23, KRTAP5-9, KRTCAP2, KSR2, KYAT1, L1CAM, L3MBTL4, LAIR1, LAMA2, LAMA4, LAMA5, LAMC3, LARP7, LAYN, LCAT, LCLAT1, LCT, LDAF1, LDAH, LDLRAD3, LEKR1, LEMD2, LENG9, LEPR, LETM2, LGALS9B, LHPP, LHX4, LIAT1, LILRB5, LIMD1, LIMS2, LIN37, LIN52, LINGO1, LIPE, LIPT2, LMOD1, LMTK1, LOC102724023, LOC102724594, LONP2, LOXL4, LRATD1, LRATD2, LRFN3, LRFN4, LRIF1, LRP1B, LRP3, LRP4, LRR1, LRRC17, LRRC20, LRRC36, LRRC39, LRRC47, LRRC61, LRRC70, LRRCC1, LRRIQ4, LRRN1, LRTM3, LRTOMT, LSAMP, LSM11, LSM14B, LSM8, LTB4R2, LTBR, LUM, LY6G5C, LYPLAL1, LYRM1, LYRM7, LZTS2, MACC1, MACF1, MAEA, MAGIX, MAK16, MALRD1, MALT1, MAMDC2, MAML1, MAN1C1, MAP2, MAP3K1, MAP3K10, MAP3K12, MAP3K8, MAP4K2, MAP4K3, MAP4K4, MAP4K5, MAP7D2, MAPK11, MAPK12, MAPKAP1, MARCHF3, MARCHF7, MARCHF9, MARK4, MARS2, MASTL, MAT1A, MATR3, MB21D2, MBLAC2, MBP, MCAM, MCC, MCCC1, MCEE, MCF2L, MCF2L2, MCRIP1, MDGA1, MDH1B, MED10, MED11, MED12L, MED16, MED20, MED27, MED4, MEI1, MEIS2, MEIS3, MELTF, MEPCE, MESP2, MEST, METTL13, METTL18, METTL21A, METTL2A, METTL2B, MEX3D, MFAP3L, MFHAS1, MFN1, MGAM, MGAM2, MIA2, MICU1, MIER2, MIGA1, MINDY3, MINDY4, MIOS, MISO1, MISP3, MIX23, MKRN2, MKRN2OS, MLF1, MLST8, MMACHC, MMP11, MMP2, MMRN2, MNAT1, MOB1B, MON1B, MORC3, MORN4, MOSPD1, MOSPD2, MOSPD3, MPDZ, MPHOSPH10, MPP3, MPV17, MPV17L, MPZ, MPZL2, MR1, MRC1, MRC2, MRFAP1L1, MRPL10, MRPL43, MRPS14, MRPS26, MRS2, MRTFA, MS4A2, MSH2, MSH5, MSI2, MSL3, MST1R, MT-ND4L, MT1A, MTFR1, MTHFD2L, MTIF2, MTMR10, MTMR12, MTMR4, MTREX, MTRFR, MTURN, MTX3, MUC20, MUSK, MX2, MXRA8, MYB, MYBPC1, MYCL, MYCN, MYH11, MYL6B, MYL9, MYLK2, MYNN, MYO7A, MYOCD, MYRIP, NAA80, NAALAD2, NACC2, NAF1, NAGK, NAGS, NAIF1, NARF, NAV3, NBPF3, NBPF4, NBPF6, NCBP1, NCLN, NCOA3, NCOR2, NCR1, NCR3LG1, NDEL1, NDRG2, NEFH, NEGR1, NELFB, NELFCD, NET1, NEUROD1, NEXN, NFATC2, NFIA, NFIL3, NFS1, NFXL1, NGDN, NGRN, NHLRC1, NHLRC2, NHLRC3, NHS, NIBAN3, NID2, NIPAL2, NIPBL, NKAPD1, NKD1, NKIRAS1, NKIRAS2, NKX2-2, NLGN2, NLRC5, NLRP1, NLRP14, NLRP2, NLRX1, NMRAL1, NOAZFP, NOL10, NOL4, NOMO3, NOP53, NOSTRIN, NOTCH3, NOTCH4, NOVA1, NPAS2, NPAS3, NPIPB2, NPIPB9, NPLOC4, NPRL2, NPRL3, NPTX2, NPY4R, NRARP, NREP, NRG1, NRROS, NRXN1, NSMCE3, NSUN4, NT5C, NT5DC3, NT5E, NTMT1, NTN1, NTPCR, NTRK2, NUBP2, NUDT16L1, NUDT3, NUDT6, NUFIP1, NUFIP2, NUP153, NUP35, NUTM2B, NWD1, NWD2, NXN, NYNRIN, OARD1, OBI1, ODAD4, ODR4, OLFM2, OLFML2A, OLFML2B, ONECUT2, OR2A7, OR2W3, ORC3, ORC5, OSBPL2, OSBPL6, OSBPL9, OSGEPL1, OSR1, OTOGL, OTUB1, OTUD4, OXSR1, P2RX1, P2RX5, P2RX7, P2RY8, PAAF1, PABPC3, PAIP2B, PAK3, PALB2, PAMR1, PANK2, PANX1, PAPPA, PAQR7, PARP10, PARP11, PARP3, PARS2, PARVB, PATL1, PAX6, PCBP3, PCDH17, PCDH18, PCDH19, PCDH7, PCDHA10, PCDHA11, PCDHA12, PCDHA13, PCDHA5, PCDHA6, PCDHA7, PCDHA8, PCDHA9, PCDHAC1, PCDHB10, PCDHB11, PCDHB12, PCDHB15, PCDHB16, PCDHB2, PCDHB3, PCDHB5, PCDHB8, PCDHB9, PCDHGA1, PCDHGA2, PCED1B, PCGF6, PCM1, PCMTD1, PCNX1, PCNX3, PCOLCE, PCYOX1L, PCYT2, PDE11A, PDE1A, PDE1B, PDE6B, PDE6D, PDE7B, PDGFD, PDGFRA, PDGFRB, PDIA2, PDK1, PDLIM3, PDLIM7, PDP2, PDSS1, PDZD4, PEDS1, PEG10, PELI3, PELO, PER1, PET117, PEX11G, PEX12, PEX3, PEX6, PGAM2, PGBD1, PGF, PGM5, PGP, PGR, PHACTR3, PHC1, PHETA1, PHEX, PHF11, PHF13, PHF2, PHLDB2, PIAS2, PIAS3, PIERCE2, PIEZO1, PIEZO2, PIGH, PIGQ, PIGV, PIH1D2, PIK3C2G, PINX1, PIP4P1, PIWIL2, PKD2, PKN2, PKNOX1, PLA2G15, PLA2G4C, PLA2G4E, PLAG1, PLAT, PLB1, PLCB1, PLCL1, PLD2, PLEKHA3, PLEKHF1, PLEKHG1, PLEKHG2, PLEKHM2, PLGLB2, PLPP3, PLPP6, PLPPR2, PLSCR2, PLVAP, PLXDC1, PLXNA3, PLXNA4, PMF1, PNRC1, PODNL1, POFUT1, POFUT4, POGK, POLK, POLR1D, POLR2M, POM121C, PON1, PON3, POP5, POPDC1, POSTN, POU2AF1, PPFIA2, PPFIA4, PPIAL4H, PPIL6, PPL, PPM1J, PPM1L, PPM1M, PPP1R10, PPP1R15A, PPP1R1B, PPP1R35, PPP1R37, PPP1R3C, PPP1R9B, PPP2R1B, PPP2R2B, PPP2R5B, PPP3CB, PPT2, PRDM5, PRDM6, PREX2, PRF1, PRICKLE1, PRKCG, PRKX, PRLR, PRMT2, PRMT6, PRMT9, PROSER2, PROX1, PRPF38A, PRPF6, PRPH2, PRPSAP2, PRR16, PRR5, PRSS16, PRSS21, PRUNE1, PRX, PRXL2B, PSEN2, PSMA2, PSMG3, PSMG4, PTAFR, PTAR1, PTCD1, PTDSS2, PTGDS, PTGER2, PTGIS, PTGR2, PTGR3, PTH1R, PTMS, PTPN1, PTPRD, PTPRE, PTPRM, PTPRO, PTPRS, PTRH2, PUDP, PWP2, PXDN, PXYLP1, PYCR2, PYCR3, PYGL, PYGO2, PYROXD2, QKI, QPCTL, QPRT, QRSL1, QSER1, R3HCC1, RAB12, RAB24, RAB34, RAB38, RAB3A, RAB3GAP2, RAB3IL1, RAB4B, RAB5IF, RABIF, RAI14, RAI2, RALGPS2, RANBP9, RAPGEF4, RARG, RARRES2, RASA1, RASD1, RASEF, RASGRF2, RASGRP3, RASGRP4, RASSF8, RAVER1, RBBP5, RBCK1, RBFOX1, RBFOX2, RBM12, RBM22, RBM23, RBM24, RBM38, RBM4, RBM43, RBM44, RBMS1, RBMS3, RBMX2, RBP1, RBP2, RBP5, RCBTB1, RCOR2, REC8, RECK, REEP1, REEP4, RENBP, REPS2, RET, RETNLB, RFESD, RFFL, RFTN1, RFTN2, RFX1, RFX3, RFX6, RGL1, RGL3, RGMB, RGPD1, RGPD2, RGPD3, RGPD4, RGPD5, RGPD6, RGPD8, RGS14, RGS17, RGS5, RGS7, RHBDD1, RHBDD3, RHBDL2, RHBDL3, RHOBTB1, RHOBTB3, RHOT1, RHPN1, RIC3, RIF1, RIGI, RIMS1, RIMS2, RIN1, RINT1, RIOX1, RIPOR1, RIT1, RITA1, RMP64, RNASEK, RNF122, RNF126, RNF14, RNF148, RNF166, RNF186, RNF220, RNF24, RNF25, RNF38, RNF4, RNF40, RNF8, ROCK1, ROCK2, ROM1, RORA, RP9, RPE, RPGRIP1, RPIA, RPL36A, RPP25, RPP38, RPRD2, RPS10, RPS28, RPS4Y1, RPS6KC1, RRH, RRN3, RRP7A, RSBN1L, RSPH4A, RTL10, RTL5, RTN4IP1, RUFY1, RUMY3, RUNX1T1, RUNX2, RUSC1, RXYLT1, SALL1, SALL2, SAMD10, SAMD4B, SAMD5, SAMSN1, SAP130, SARDH, SARS2, SART1, SAXO6, SAYSD1, SBF1, SBNO1, SCAF1, SCAF11, SCAND3, SCARA3, SCLY, SCN5A, SCN7A, SCN8A, SCNM1, SDE2, SDK2, SEC22A, SELENOW, SEMA3A, SEMA3F, SEMA4F, SEMA4G, SEMA7A, SEPTIN4, SEPTIN5, SEPTIN8, SERAC1, SERF1B, SERP2, SERPINA6, SERPINI1, SERTAD2, SFMBT1, SGCD, SGCE, SGSM3, SH2B2, SH2B3, SH2D1A, SH2D2A, SH2D4A, SH3TC1, SHARPIN, SHFL, SHISA4, SHLD2, SHLD3, SHROOM4, SIAH2, SIGLEC1, SIGLEC6, SIK2, SIN3A, SIPA1, SIRAL1, SIRT1, SIT1, SKI, SKOR1, SLAMF6, SLC11A1, SLC12A9, SLC13A2, SLC14A1, SLC15A2, SLC17A8, SLC18A2, SLC19A2, SLC22A15, SLC22A17, SLC23A2, SLC24A4, SLC25A10, SLC25A44, SLC25A51, SLC26A5, SLC26A7, SLC29A4, SLC2A10, SLC2A4RG, SLC2A6, SLC2A8, SLC35B4, SLC35E3, SLC37A2, SLC37A4, SLC38A10, SLC38A11, SLC38A6, SLC38A7, SLC39A11, SLC44A5, SLC45A3, SLC46A1, SLC47A1, SLC49A3, SLC4A2, SLC4A8, SLC6A16, SLC7A6, SLC7A7, SLC9C1, SLCO3A1, SLIT2, SLIT3, SLITRK5, SLX9, SMAD4, SMAGP, SMARCAL1, SMARCD1, SMARCD3, SMC5, SMC6, SMCR8, SMIM29, SMN2, SMURF2, SMYD2, SNAI2, SNAPC1, SNAPC2, SNAPC5, SNED1, SNIP1, SNRPN, SNTA1, SNTB1, SNTB2, SNUPN, SNX1, SNX11, SNX19, SNX22, SNX27, SOCS6, SORCS1, SORCS2, SOX12, SOX4, SOX5, SP100, SP140L, SP2, SP6, SPACA9, SPAG1, SPAG4, SPAG9, SPARC, SPARCL1, SPATA17, SPATA18, SPATA2L, SPATA6, SPATC1L, SPDYA, SPECC1, SPEG, SPIRE1, SPON1, SPON2, SPRTN, SPRY1, SPSB1, SPTBN5, SRC, SRD5A1, SREK1IP1, SRFBP1, SRGAP2, SRGAP2B, SRGAP2C, SRGAP3, SRPK2, SRSF10, SS18, SSBP3, SSBP4, SSC5D, SSNA1, SSPN, SST, SSTR1, ST3GAL5, ST8SIA1, STAB1, STAG1, STAG3, STAMBP, STAT2, STK10, STK32C, STK33, STK35, STOML1, STOX1, STRN, STRN3, STX18, STX4, STX6, STX8, STXBP2, STXBP5, SUDS3, SULT1C2, SULT2B1, SUPT3H, SUPT6H, SUPV3L1, SURF2, SV2A, SVEP1, SWI5, SYBU, SYCP3, SYDE1, SYK, SYNE1, SYNGR1, SYNM, SYNPO2, SYP, SYT10, SYT11, SYT13, SYTL5, TACC1, TADA1, TADA2B, TAF1B, TAF4B, TAF5, TAF5L, TAPBPL, TAPT1, TARBP2, TARDBP, TARS2, TAS2R10, TAS2R4, TAS2R43, TATDN1, TATDN3, TBC1D30, TBC1D3B, TBC1D8, TBCEL, TBKBP1, TBL1X, TBL1Y, TBX1, TBX2, TBX20, TBX21, TCAF2, TCAIM, TCEAL1, TCEAL4, TCEANC2, TCF21, TCF3, TCF7, TCF7L1, TCHH, TCIRG1, TCTN1, TDP1, TDRD1, TDRD5, TDRD6, TDRD9, TEAD1, TECTA, TEK, TENM2, TENM4, TERF2IP, TESK1, TESPA1, TET1, TFAP2E, TFPI, TFR2, TGDS, TGS1, THAP7, THEM6, THG1L, THSD4, THSD7A, THUMPD1, TIAM1, TIE1, TIGD2, TIGD5, TIMM22, TIMM29, TIMM8A, TIRAP, TK2, TLCD1, TLE6, TLK1, TLR1, TLR6, TM4SF20, TM4SF5, TM7SF2, TMC6, TMC7, TMCC1, TMED6, TMEM106A, TMEM115, TMEM119, TMEM125, TMEM134, TMEM140, TMEM150A, TMEM150B, TMEM150C, TMEM154, TMEM168, TMEM182, TMEM187, TMEM191B, TMEM192, TMEM198, TMEM203, TMEM216, TMEM219, TMEM229B, TMEM245, TMEM250, TMEM255B, TMEM267, TMEM273, TMEM39B, TMEM42, TMEM50B, TMEM51, TMEM52, TMEM60, TMEM88, TMOD1, TMOD2, TMPPE, TMPRSS6, TMSB4Y, TMTC4, TNC, TNFRSF11A, TNFRSF13C, TNFRSF18, TNFSF12, TNKS2, TNNC1, TNNT3, TNPO3, TNS1, TNS2, TNS4, TOB2, TOM1L1, TOP1MT, TOR1A, TOR1B, TOX2, TP53BP2, TP53I11, TPD52L2, TPH1, TPR, TPRG1, TPSB2, TPSD1, TPSG1, TRABD, TRAF1, TRAPPC13, TRAPPC2, TRAPPC2B, TRAT1, TRERF1, TRIM11, TRIM13, TRIM14, TRIM16, TRIM24, TRIM32, TRIM39, TRIM58, TRIM69, TRIM8, TRIP6, TRMO, TRMT5, TRMT61A, TRMT61B, TRNAU1AP, TRO, TRPA1, TRPM2, TRPM3, TRPS1, TRPV2, TRPV6, TSHZ2, TSNAXIP1, TSPAN31, TSPAN32, TSPAN4, TSPAN5, TSPYL2, TSSC4, TTC19, TTC27, TTC3, TTC32, TTC4, TTC7B, TTLL1, TTN, TTPA, TTPAL, TTYH2, TUBB6, TUT1, TXNL4B, TXNRD2, TXNRD3, U2AF1, U2AF2, UBA3, UBA5, UBA7, UBAC2, UBALD1, UBALD2, UBAP1, UBE2D4, UBE2E2, UBE2F, UBE2H, UBE2J2, UBE2O, UBE2R2, UBE2W, UBE3A, UBIAD1, UBP1, UBR3, UBR4, UBTD2, UBTF, UBXN2A, UCK1, UCK2, UGGT2, UNC119, UNC119B, UNC13B, UNC79, UNC80, UNC93B1, UQCC3, URI1, USF1, USP13, USP15, USP16, USP3, USP31, USP33, USP42, USP47, USP48, USP6, USP6NL, USP9Y, UTP3, UTY, VANGL2, VASH2, VAT1, VAV1, VCAN, VCF1, VEGFB, VEZF1, VEZT, VMA12, VMP1, VOPP1, VPREB3, VPS13C, VPS35L, VPS45, VPS51, VPS53, VPS72, VSTM2A, VSTM4, VSTM5, VWA3B, VWA5B1, VWF, WASF3, WASHC4, WBP1L, WDFY2, WDR19, WDR24, WDR25, WDR26, WDR44, WDR45, WDR5B, WDR6, WDR64, WDR75, WDR81, WEE1, WFDC3, WHR1, WIPF3, WNK1, WNT11, WNT5A, WNT5B, WNT9A, WRAP73, WTAP, WTIP, WWC2, WWC3, XKR6, XRCC1, XRCC4, YAE1, YARS2, YBX3, YJU2, YTHDF3, ZBED8, ZBED8L, ZBTB16, ZBTB26, ZBTB39, ZBTB4, ZBTB42, ZBTB44, ZBTB6, ZC2HC1A, ZC3H10, ZC3H7B, ZC3HAV1L, ZC3HC1, ZCCHC2, ZCCHC3, ZDHHC13, ZDHHC14, ZEB1, ZEB2, ZFAND1, ZFP37, ZFP69, ZFPL1, ZFR, ZFX, ZFY, ZFYVE16, ZFYVE9, ZIK1, ZMAT3, ZMAT5, ZMYM3, ZMYND15, ZNF121, ZNF140, ZNF143, ZNF154, ZNF155, ZNF16, ZNF200, ZNF208, ZNF213, ZNF222, ZNF223, ZNF24, ZNF25, ZNF260, ZNF267, ZNF275, ZNF280B, ZNF280C, ZNF286A, ZNF287, ZNF296, ZNF300, ZNF304, ZNF319, ZNF322, ZNF331, ZNF343, ZNF354C, ZNF382, ZNF391, ZNF396, ZNF404, ZNF414, ZNF428, ZNF432, ZNF433, ZNF454, ZNF467, ZNF468, ZNF469, ZNF473, ZNF48, ZNF486, ZNF487, ZNF492, ZNF503, ZNF512B, ZNF518B, ZNF521, ZNF524, ZNF536, ZNF555, ZNF574, ZNF576, ZNF581, ZNF584, ZNF587B, ZNF597, ZNF598, ZNF614, ZNF616, ZNF628, ZNF652, ZNF667, ZNF670, ZNF672, ZNF677, ZNF684, ZNF687, ZNF689, ZNF699, ZNF71, ZNF714, ZNF730, ZNF732, ZNF772, ZNF777, ZNF780A, ZNF784, ZNF787, ZNF792, ZNF805, ZNF813, ZNF850, ZNF860, ZNF878, ZNF93, ZNG1A, ZNHIT6, ZNRF2, ZP3, ZSWIM1, ZUP1
